Paper: PMC2080573
Source: Rummagene, which extracts columns of genes from supplementary tables. Genes are given as human symbols even where the study used another organism, and not in the table's order.

Column: 1471-244X-7-46.nxml--Unnamed_1
Caption: A correlation analysis indicated that the four inflammation-related genes SERPINA**3**  Correlation analysis of qPCR expression levelsSERPINA3IFITM2IFITM3GBP1MAGSCDTF
Genes (16): APLNR, APP, CARTPT, CLIP3, DEPP1, ELL, ETNPPL, EXTL2, GRIN1, KIF1A, MT1H, PRKACB, PUDP, RB1, SERPING1, TAGLN2

Column: 1471-244X-7-46.nxml--Unnamed_0
Caption: A correlation analysis indicated that the four inflammation-related genes SERPINA**3**  Correlation analysis of qPCR expression levelsSERPINA3IFITM2IFITM3GBP1MAGSCDTF
Genes (8): GBP1, HLA-A, IFITM2, IFITM3, MAG, SCD, SERPINA3, TF

Column: 1471-244X-7-46.nxml--Gene_Name
Caption: A correlation analysis indicated that the four inflammation-related genes SERPINA**3**  Correlation analysis of qPCR expression levelsSERPINA3IFITM2IFITM3GBP1MAGSCDTF
Genes (7): GBP1, IFITM2, IFITM3, MAG, SCD, SERPINA3, TF
